Paper: PMC12475167
Source: Rummagene, which extracts columns of genes from supplementary tables. Genes are given as human symbols even where the study used another organism, and not in the table's order.

Column: 41598_2025_Article_16909.nxml-Table_1-Protein
Genes (39): A1BG, A2M, AGT, AHSG, ALB, APOA1, BPIFB1, C3, C4A, C4B, C4BPA, CFD, CFH, CP, DMBT1, FLT1, FN1, GC, HPX, IGFALS, ITIH1, ITIH2, KNG1, LUM, MUC5B, PAPPA2, PRG2, PTGDS, PZP, SERPINA1, SERPINA3, SERPINC1, SERPIND1, SFTPB, TF, TIMP1, TPI1, VWF, ZG16B

Column: 41598_2025_Article_16909.nxml-Table_2-Gene_name
Genes (32): ANXA1, APOA1, APOB, BPIFB1, CD9, DCD, DMBT1, EPS8L2, EZR, FGA, FGB, FGG, FLG2, GPRC5A, GPRC5B, GPRC5C, HBB, IST1, LYZ, MSN, MUC1, MUC5AC, MUC5B, PDCD6IP, S100A8, SDCBP, SFTPA2, STOM, TADA2B, TF, UMOD, ZG16B

Column: 41598_2025_Article_16909.nxml-Table_3-Gene_name
Genes (28): A2M, ANXA2, AOC1, APOA1, APOB, ATRN, AZGP1, C3, CP, DMBT1, DSG1, DSP, FLG2, FLT1, FN1, HP, IGK, LGALS3BP, LTF, MUC5AC, MUC5B, PAPPA, PIGR, PZP, SERPINA1, SERPING1, TF, UMOD

Column: 41598_2025_Article_16909.nxml-Table_4-Gene_name
Genes (27): ACTB, APOA1, AZGP1, CASP14, CD55, CP, DCD, DMBT1, DSC1, DSG1, DSP, GC, HP, HPX, HRNR, LGALS3BP, LTF, ORM1, ORM2, PIP, PTGDS, SERPINA1, SERPING1, TADA2B, TF, TTR, UMOD
